Paper: PMC7794002
Source: Rummagene, which extracts columns of genes from supplementary tables. Genes are given as human symbols even where the study used another organism, and not in the table's order.

Column: Table_5.XLSX-143_candidate_DMRs-Nearest_Ensembl
Caption: candidate DMRs were further annotated to 131 probes on an Illumina HM450K BeadChip Array (**Supplementary Table 5**)  131 Illumina HM450K BeadChip Array probes corresponding to 143 candidate DMRs  Click here for additional data file
Genes (37): AK4, ALKAL1, ANKRD18B, ANKRD30BL, ANKRD33B, CDH11, CENPVL1, CXorf49, CXorf49B, EPB41L3, FAM120B, FAM86B2, FANK1, GAGE1, GAGE12C, GAGE12E, GAGE12H, GPAT2, H2AB1, H2AB3, MAGEA3, MAGEA6, OXCT2, PNMA6A, PRR20A, PRR20B, PRR20E, PTPN20, RBM24, RUMY1, RUMY4, SIX3, SLX1A, TP53TG3D, TP53TG3F, TRIM73, UBE2L3

Column: Table_5.XLSX-143_candidate_DMRs-Gene_Name
Genes (44): AK4, ALKAL1, ANKRD18B, ANKRD30BL, ANKRD33B, CDH11, CENPVL1, CXorf49, CXorf49B, EPB41L3, F8A1, F8A2, FAM120B, FAM86B2, FANK1, GAGE1, GAGE12C, GAGE12E, GAGE12H, GAGE12I, GAGE2B, GAGE2C, GAGE8, GPAT2, H2AB1, H2AB3, MAGEA3, MAGEA6, OXCT2, PNMA6A, PRR20A, PRR20B, PRR20E, PTPN20, RBM24, RUMY1, RUMY4, SIX3, SLX1A, SULT1A4, TP53TG3D, TP53TG3F, TRIM73, UBE2L3

Column: Table_4.XLSX-genome_DMR_in_CGI-Unnamed_11
Caption: (96.5%) hypermethylation regions from 507 genes and 27 (3.5%) hypomethylation regions from 26 genes (**Supplementary Table 4**)  CGI DMRs identified in cfDNA of pancreatic cancer patient plasma  Click here for additional data file
Genes (319): ABCC2, ACTA1, ACTG1, ACTR3C, ADAM12, ADAM22, AFAP1L2, AHRR, AK4, ALCAM, ALDH1B1, ALKAL1, ALLC, ALX3, ANKRD18B, ANKRD20A1, ANKRD33B, AP2A2, APRT, ARHGEF7, ASCL2, ASIC2, ASMT, ASMTL, ASTN2, ATAD3A, ATAD3B, ATP9B, ATRNL1, BARHL2, BCL11B, BHLHE23, BOLA2-SMG1P6, BOLA2B, BRD3OS, C11orf96, C1QL1, C1QL3, CACNA2D1, CACTIN, CAPN8, CBFA2T3, CCDC127, CCL3L3, CCND2, CDH11, CDH2, CDK5RAP2, CEMIP, CENPVL2, CHRFAM7A, CHRNA4, CHRNA7, CHST15, CKB, CLDN11, CLEC14A, CNPY1, COL23A1, CPZ, CRACDL, CT47A1, CT47A10, CT47A12, CT47A3, CT47A4, CT47A5, CT47A6, CT47A7, CT47A8, CTAG2, CTBP1, CTBP2, CXorf49, DEFB109B, DEFB131A, DENND5B, DLL1, DLX2, DMRT3, DOC2B, DST, DYNC1H1, DYSF, EFNA3, EIPR1, EML6, EPB41L3, EPS8L1, ERICH1, EVI2A, F11, F7, F8A3, FAM25A, FAM86B2, FAM90A10, FANK1, FBL, FCGBP, FCGR2A, FGFR2, FLI1, FLNA, FOXD4L3, FOXD4L4, FOXD4L5, FOXD4L6, FOXF1, FOXP1, FRG1, FRG2, FRG2B, FRG2C, GAGE1, GAGE12C, GAGE12E, GAGE12H, GAGE12I, GAGE2B, GAGE2C, GAGE8, GCNT4, GGTLC2, GNA14, GOLGA8K, GP5, GPAT2, GPC1, GPR35, GRAMD4, GRM4, GTPBP6, GUCY1A1, H2AB1, H2AB3, H3C14, H3C15, HAND1, HAS3, HBA1, HBQ1, HCN4, HS3ST3A1, HSF4, HSPA1A, HSPA1B, IL3RA, IRX1, IRX5, ITPKA, KCNG2, KCTD15, KLHDC8A, KRT81, LGALS7, LIAT1, LINGO1, LMF1, LMX1B, LOC102724197, LRPAP1, LRRC4, LRRC71, MAD1L1, MAGEA1, MAGEA3, MAGEA6, MAST2, MMP23B, MUC20, MYO1G, NACC2, NAT16, NBPF11, NBPF15, NBPF4, NBPF6, NFATC1, NFIB, NFIX, NKX3-2, NOC4L, NOTCH2, NPIPB3, NR2F1, NR4A3, NRG3, NUDT14, NUTM2E, ONECUT1, OPRL1, OR11H1, OR11H12, OR1F1, OR4F16, OR4F21, OR4F3, OR6B3, OXCT2, PCDHGC5, PDCD2, PDPK1, PGR, PLCXD1, PMF1-BGLAP, PNMA6A, PODN, POLR2J, POLR2J3, POTEB3, PPIAL4E, PPIAL4F, PPM1F, PPP2R3B, PRDM12, PRR20A, PRR20D, PRR20E, PRR23D1, PTF1A, PTGER4, PTP4A3, PTPN20, PYDC1, RAD54L, RAN, RASA3, RBFOX1, RBM24, RGPD1, RGS9BP, RHOF, RHOU, RHOXF2B, RIMBP3, RIMBP3B, RNF220, RNF225, RPS6KA2, RSPH6A, RUMY1, RUMY4, RXRA, RYR2, SALL3, SAMD11, SCARB1, SEPTIN9, SH3YL1, SHOX, SHROOM1, SIM1, SIX3, SKI, SLC25A6, SLC35E2B, SLC35G2, SMOC2, SMYD3, SOX1, SOX21, SPDYE6, SPRN, SULT1A1, SULT1A2, TBC1D3B, TBC1D3C, TBC1D3E, TBC1D3F, TBC1D3G, TBX2, TCERG1L, TCF25, TCF7L1, TEDC1, TFDP1, TIAM1, TLL2, TMEM132D, TMEM178B, TNFRSF25, TNRC18, TP53TG3, TP53TG3B, TP53TG3D, TP53TG3F, TRIM49, TRIM64, TRIM64B, TRIM73, TRPC3, TSPAN9, UBD, UBE2L3, UNCX, URI1, USP7, UTRN, VGF, VPREB1, VWC2, WNT3A, WNT7A, WNT7B, WRAP73, YAF2, ZBED1, ZDHHC11B, ZFP2, ZFP37, ZFPM1, ZNF267, ZNF658, ZNF678, ZNF716, ZNF717, ZNF875, ZSWIM6

Column: Table_4.XLSX-hyper_DMRs_in_CGI-Gene_Name
Genes (306): ABCC2, ACTA1, ACTG1, ACTR3C, ADAM12, ADAM22, AFAP1L2, AHRR, AK4, ALCAM, ALDH1B1, ALKAL1, ALLC, ALX3, ANKRD18B, ANKRD20A1, ANKRD33B, AP2A2, APRT, ARHGEF7, ASCL2, ASIC2, ASMT, ASMTL, ASTN2, ATAD3A, ATAD3B, ATP9B, ATRNL1, BARHL2, BCL11B, BHLHE23, BOLA2-SMG1P6, BOLA2B, BRD3OS, C11orf96, C1QL1, C1QL3, CACNA2D1, CACTIN, CAPN8, CBFA2T3, CCDC127, CCL3L3, CCND2, CDH11, CDH2, CDK5RAP2, CEMIP, CENPVL2, CHRFAM7A, CHRNA4, CHRNA7, CHST15, CKB, CLDN11, CLEC14A, CNPY1, COL23A1, CPZ, CRACDL, CT47A1, CT47A10, CT47A12, CT47A3, CT47A4, CT47A5, CT47A6, CT47A7, CT47A8, CTAG2, CTBP1, CTBP2, CXorf49, DEFB109B, DEFB131A, DENND5B, DLL1, DLX2, DMRT3, DOC2B, DST, DYSF, EFNA3, EIPR1, EML6, EPB41L3, EPS8L1, ERICH1, EVI2A, F11, F7, F8A3, FAM25A, FAM86B2, FAM90A10, FANK1, FBL, FCGBP, FGFR2, FLI1, FLNA, FOXD4L3, FOXD4L4, FOXD4L5, FOXD4L6, FOXF1, FOXP1, FRG1, FRG2, FRG2B, FRG2C, GAGE1, GAGE12C, GAGE12E, GAGE12H, GAGE12I, GAGE2B, GAGE2C, GAGE8, GCNT4, GGTLC2, GNA14, GOLGA8K, GP5, GPAT2, GPC1, GPR35, GRAMD4, GRM4, GTPBP6, GUCY1A1, H2AB1, H2AB3, H3C14, H3C15, HAND1, HAS3, HBA1, HBQ1, HCN4, HS3ST3A1, HSF4, HSPA1A, HSPA1B, IL3RA, IRX1, ITPKA, KCNG2, KCTD15, KLHDC8A, KRT81, LGALS7, LIAT1, LINGO1, LMF1, LMX1B, LOC102724197, LRPAP1, LRRC4, MAD1L1, MAGEA1, MAGEA3, MAGEA6, MAST2, MMP23B, MUC20, NACC2, NAT16, NBPF11, NBPF15, NBPF4, NBPF6, NFATC1, NFIB, NKX3-2, NOC4L, NOTCH2, NPIPB3, NR2F1, NR4A3, NRG3, NUDT14, NUTM2E, ONECUT1, OPRL1, OR11H1, OR11H12, OR1F1, OR4F16, OR4F21, OR4F3, OR6B3, OXCT2, PCDHGC5, PDCD2, PDPK1, PGR, PLCXD1, PNMA6A, PODN, POLR2J, POLR2J3, POTEB3, PPIAL4E, PPIAL4F, PPM1F, PPP2R3B, PRR20A, PRR20D, PRR20E, PRR23D1, PTF1A, PTGER4, PTP4A3, PTPN20, PYDC1, RAD54L, RAN, RASA3, RBFOX1, RBM24, RGPD1, RGS9BP, RHOF, RHOXF2B, RIMBP3, RIMBP3B, RNF220, RNF225, RPS6KA2, RSPH6A, RUMY1, RUMY4, RXRA, RYR2, SALL3, SAMD11, SCARB1, SEPTIN9, SH3YL1, SHOX, SHROOM1, SIM1, SIX3, SKI, SLC25A6, SLC35E2B, SLC35G2, SMOC2, SMYD3, SOX1, SOX21, SPDYE6, SPRN, SULT1A1, SULT1A2, TBC1D3B, TBC1D3C, TBC1D3E, TBC1D3F, TBC1D3G, TCERG1L, TCF25, TCF7L1, TFDP1, TIAM1, TLL2, TMEM132D, TMEM178B, TNFRSF25, TP53TG3, TP53TG3B, TP53TG3D, TP53TG3F, TRIM49, TRIM64, TRIM64B, TRIM73, TRPC3, TSPAN9, UBD, UBE2L3, URI1, USP7, UTRN, VGF, VPREB1, VWC2, WNT3A, WNT7A, WNT7B, WRAP73, YAF2, ZBED1, ZDHHC11B, ZFP2, ZFP37, ZFPM1, ZNF267, ZNF658, ZNF678, ZNF716, ZNF717, ZNF875, ZSWIM6

Column: Table_4.XLSX-hypo_DMRs_in_CGI-Gene_Name
Genes (17): DYNC1H1, FCGR2A, FRG2B, IRX1, IRX5, LRRC71, MMP23B, MYO1G, NFIX, PMF1-BGLAP, PRDM12, RHOU, TBX2, TCF25, TEDC1, TNRC18, UNCX

Column: Table_3.XLSX-genome_DMRs_in_promoter-Unnamed_9
Caption: from 532 genes and 14 hypomethylated regions (1.8%) from 14 genes (Figure 3B and **Supplementary Table 3**)  Promoter DMRs identified in cfDNA of pancreatic cancer patient plasma  Click here for additional data file
Genes (338): ACSM2A, ADGRG1, ADGRV1, AGAP4, AGAP9, AK4, AKR1B10, ALKAL1, AMY1C, ANKIB1, ANKRD18B, ANKRD30BL, ANKRD33B, ANXA8, AP1G2, APOBR, APOL1, ARHGEF35, ARHGEF5, ARL17A, ASMT, BAIAP3, BEX3, BOLA2, BTLA, CABS1, CBLC, CCDC127, CCL3L3, CD38, CD99, CDH11, CDRT15, CENPVL2, CFC1B, CKMT1B, CLCA2, CLEC18A, CSAG3, CSF2RA, CST8, CT45A10, CT45A9, CTAG1A, CTAG1B, CTAGE15, CTAGE4, CTAGE6, CTAGE8, CTAGE9, CXCR6, CXorf49, CXorf49B, CYB561, CYP21A2, DAPL1, DDT, DEFA1B, DEFB104A, DEFB105B, DEFB106B, DEFB107A, DEFB107B, DEFB4B, DEPDC1B, DGKD, DICER1, DLX5, DMRTC1, DMRTC1B, DNMT3L, DOK1, DUSP10, DUSP2, EGF, EPB41L3, EPB41L4A, EPN2, FAM120B, FAM156B, FAM236A, FAM236B, FAM25C, FAM25G, FAM3B, FAM86B2, FAM90A10, FAM90A7, FANCI, FANK1, FCGR3A, FEZ2, FMN2, FOXD4L4, FOXI2, FRG2B, FYB1, GAGE1, GAGE12D, GAGE12F, GAGE12I, GAGE12J, GAGE13, GAGE2A, GAGE2B, GAGE2D, GAS7, GOLGA6A, GOLGA6B, GOLGA6C, GOLGA6D, GOLGA6L1, GOLGA6L22, GOLGA6L4, GOLGA6L6, GOLGA6L9, GOLGA8A, GOLGA8B, GOLGA8G, GOLGA8J, GOLGA8O, GOLGA8T, GPAT2, GPHRB, GRAP, GSTT2, GTF2H2C, H2AB1, H2AB2, H2AB3, HAND2, HERC2, HIC2, HIPK1, HOXB6, HOXC11, HSFX1, IHH, IL6R, KCNC4, KCNK4, KRTAP1-4, KRTAP2-3, LAIR1, LCE2C, LGI3, LHX8, LIMCH1, LIMS3, LIMS4, LRRC37A, LRRC37A2, LY6G6C, MACROH2A2, MAGEA2, MAGEA2B, MAGEA3, MAGEA4, MAGEA6, MAGED4, MAGED4B, MANEAL, MAPK8, MBD3L2, MBD3L5, MCOLN2, MEF2C, MPIG6B, MRC1, MTLN, MYBPHL, MYH15, NBPF4, NBPF6, NCF4, NEDD9, NID2, NPIPA3, NPIPA7, NPIPB12, NPIPB3, NPIPB5, NPIPB6, NPIPB9, NSF, NUTM2A, NUTM2D, NUTM2G, NXF2B, NXPE1, NXPH1, OR10G8, OR11H1, OR11H12, OR11H2, OR2A4, OR2A42, OR2A7, OR2T2, OR2T35, OR2T5, OR4A47, OR4F16, OXCT2, PARD3B, PARVG, PDE1C, PGA5, PLA2G10, PLCXD1, PLEC, PLET1, PLGLB2, PNMA6A, POLR2J2, POLR2J3, POMZP3, POTEB3, POTEG, POTEM, POU5F1, PPIAL4D, PPIAL4E, PPIP5K1, PRAMEF11, PRAMEF13, PRAMEF15, PRAMEF19, PRAMEF20, PRAMEF25, PRAMEF27, PRAMEF4, PRAMEF5, PRAMEF6, PRAMEF7, PRR20B, PRR20C, PRR20E, PRR23D1, PTPN20, PTPN6, QTMAN, RAB35, RAC2, RALYL, RBFOX3, RBM24, RGPD1, RGPD5, RGPD6, RHOXF2, RRAGD, RSPH10B, RSPH10B2, RUMY1, RUMY4, S1PR4, SH2D2A, SHOX, SIGLEC12, SIX3, SLC20A2, SLC2A11, SLCO5A1, SMN1, SMN2, SNRPC, SP140, SPACA5B, SPAG11B, SPANXA2, SPATA31A5, SPATA31D3, SPATA31D4, SPDYE2, SPDYE2B, SPDYE6, SPDYE8, SPHK2, SPOCK3, SPRN, SPRY3, SSX2, SSX4B, ST6GAL1, SULT1A3, SULT1A4, SYCE1, TBC1D3B, TBC1D3C, TBC1D3F, TBC1D3H, TBXAS1, TCN1, TCP11X2, TIMM23, TMEM132E, TMEM37, TNFAIP8, TP53TG3, TP53TG3B, TP53TG3D, TPD52L1, TPPP, TRAT1, TREML1, TRIM44, TRIM49D1, TRIM49D2, TRIM73, TSR3, UBE2L3, UBXN10, ULBP2, UPK3BL1, USP17L11, USP17L12, USP17L15, USP17L19, USP17L20, USP17L24, USP17L26, USP17L27, USP17L28, USP17L29, USP17L30, VAMP7, VSTM4, WDFY4, WNT10B, XAGE1A, XAGE1B, ZNF124, ZNF420, ZNF485, ZNF57, ZNF701, ZNG1E

Column: Table_3.XLSX-hyper_DMRs_in_promoter-Gene_Name
Genes (326): ACSM2A, ADGRG1, ADGRV1, AGAP4, AGAP9, AK4, AKR1B10, ALKAL1, AMY1C, ANKIB1, ANKRD18B, ANKRD30BL, ANKRD33B, ANXA8, AP1G2, APOBR, APOL1, ARHGEF35, ARHGEF5, ARL17A, ASMT, BAIAP3, BOLA2, BTLA, CABS1, CCDC127, CCL3L3, CD38, CD99, CDH11, CDRT15, CENPVL2, CFC1B, CKMT1B, CLCA2, CLEC18A, CSAG3, CSF2RA, CST8, CT45A10, CT45A9, CTAG1A, CTAG1B, CTAGE15, CTAGE4, CTAGE6, CTAGE8, CTAGE9, CXCR6, CXorf49, CXorf49B, CYB561, CYP21A2, DAPL1, DDT, DEFA1B, DEFB104A, DEFB105B, DEFB106B, DEFB107A, DEFB107B, DEFB4B, DEPDC1B, DICER1, DLX5, DMRTC1, DMRTC1B, DOK1, DUSP10, DUSP2, EGF, EPB41L3, EPB41L4A, EPN2, FAM120B, FAM156B, FAM236A, FAM236B, FAM25C, FAM25G, FAM3B, FAM86B2, FAM90A10, FAM90A7, FANCI, FANK1, FCGR3A, FMN2, FOXD4L4, FOXI2, FRG2B, FYB1, GAGE1, GAGE12D, GAGE12F, GAGE12I, GAGE12J, GAGE13, GAGE2A, GAGE2B, GAGE2D, GAS7, GOLGA6A, GOLGA6B, GOLGA6C, GOLGA6D, GOLGA6L1, GOLGA6L22, GOLGA6L4, GOLGA6L6, GOLGA6L9, GOLGA8A, GOLGA8B, GOLGA8G, GOLGA8J, GOLGA8O, GOLGA8T, GPAT2, GPHRB, GRAP, GSTT2, GTF2H2C, H2AB1, H2AB2, H2AB3, HAND2, HERC2, HIC2, HIPK1, HOXC11, HSFX1, IHH, IL6R, KCNC4, KCNK4, KRTAP1-4, KRTAP2-3, LAIR1, LCE2C, LGI3, LHX8, LIMCH1, LIMS3, LIMS4, LRRC37A, LRRC37A2, LY6G6C, MACROH2A2, MAGEA2, MAGEA2B, MAGEA3, MAGEA4, MAGEA6, MAGED4, MAGED4B, MANEAL, MAPK8, MBD3L2, MBD3L5, MCOLN2, MEF2C, MPIG6B, MRC1, MTLN, MYBPHL, MYH15, NBPF4, NBPF6, NCF4, NEDD9, NID2, NPIPA3, NPIPA7, NPIPB12, NPIPB3, NPIPB5, NPIPB6, NPIPB9, NSF, NUTM2A, NUTM2D, NUTM2G, NXF2B, NXPE1, NXPH1, OR10G8, OR11H1, OR11H12, OR11H2, OR2A4, OR2A42, OR2A7, OR2T2, OR2T35, OR2T5, OR4A47, OR4F16, OXCT2, PARD3B, PARVG, PDE1C, PGA5, PLA2G10, PLCXD1, PLEC, PLET1, PLGLB2, PNMA6A, POLR2J2, POLR2J3, POMZP3, POTEB3, POTEG, POTEM, POU5F1, PPIAL4D, PPIAL4E, PPIP5K1, PRAMEF11, PRAMEF13, PRAMEF15, PRAMEF19, PRAMEF20, PRAMEF25, PRAMEF27, PRAMEF4, PRAMEF5, PRAMEF6, PRAMEF7, PRR20B, PRR20C, PRR20E, PRR23D1, PTPN20, PTPN6, QTMAN, RAB35, RAC2, RALYL, RBFOX3, RBM24, RGPD1, RGPD5, RGPD6, RHOXF2, RRAGD, RSPH10B, RSPH10B2, RUMY1, RUMY4, S1PR4, SH2D2A, SHOX, SIGLEC12, SIX3, SLC20A2, SLC2A11, SLCO5A1, SMN1, SMN2, SP140, SPACA5B, SPAG11B, SPANXA2, SPATA31A5, SPATA31D3, SPATA31D4, SPDYE2, SPDYE2B, SPDYE6, SPDYE8, SPOCK3, SPRN, SPRY3, SSX2, SSX4B, ST6GAL1, SULT1A3, SULT1A4, TBC1D3B, TBC1D3C, TBC1D3F, TBC1D3H, TBXAS1, TCN1, TCP11X2, TIMM23, TMEM132E, TNFAIP8, TP53TG3, TP53TG3B, TP53TG3D, TPD52L1, TPPP, TRAT1, TREML1, TRIM44, TRIM49D1, TRIM49D2, TRIM73, UBE2L3, UBXN10, ULBP2, UPK3BL1, USP17L11, USP17L12, USP17L15, USP17L19, USP17L20, USP17L24, USP17L26, USP17L27, USP17L28, USP17L29, USP17L30, VAMP7, VSTM4, WDFY4, WNT10B, XAGE1A, XAGE1B, ZNF124, ZNF420, ZNF485, ZNF701, ZNG1E

Column: Table_3.XLSX-hypo_DMRs_in_promoter-Gene_Name
Genes (12): BEX3, CBLC, DGKD, DNMT3L, FEZ2, HOXB6, SNRPC, SPHK2, SYCE1, TMEM37, TSR3, ZNF57

Column: Table_2.XLSX-genome_DMRs-Unnamed_11
Caption: which included 5,117 hypermethylated regions (98.3%) and 88 hypomethylated regions (1.7%) as shown in **Supplementary Table 2**  Genome DMRs identified in cfDNA of pancreatic cancer patient plasma  Click here for additional data file
Genes (773): ABCG8, ACAP2, ACSM2A, ACSM2B, ACTR3C, ACVR1C, ADAM20, ADAM29, ADCY8, ADGRV1, ADRA2A, AFF3, AGAP4, AGAP5, AGAP9, AGBL4, AKAP13, AKAP17A, ALG10, ALG10B, AMY1B, AMY1C, AMY2A, ANKRD20A1, ANKRD30A, ANKRD30BL, ANXA8, ANXA8L1, AP3B2, APBA1, AQP12B, AQP9, ARHGAP12, ARHGAP24, ARHGAP42, ARHGEF35, ARHGEF5, ARL17A, ARL17B, ARMH4, ASAH2B, ASB5, ASMT, ASMTL, ATP2A3, ATP5MC3, ATXN2L, AUTS2, AVPR1B, BCKDHB, BEND5, BRF1, BTNL8, C11orf65, C11orf87, C2orf78, C3, C4A, C4B, C5orf58, CABS1, CAMK4, CAPN8, CAPNS2, CATSPER2, CCDC144A, CCL3L3, CCL4L2, CCSER1, CCZ1B, CD96, CD99, CDH2, CDH8, CDK5R1, CDRT15L2, CENPVL1, CENPVL2, CES1, CFAP418, CFC1, CFC1B, CHD5, CHRFAM7A, CHRM2, CHRM3, CHRNA7, CLASP2, CLCN5, CLEC18A, CLEC18B, CLN3, CLTC, CLVS2, CMYA5, CNTNAP3, CNTNAP5, COP1, CPNE4, CPSF4L, CPZ, CRIP2, CRLF2, CSAG3, CSF2RA, CSMD3, CSNK1G1, CSRNP3, CT45A10, CT45A6, CT45A7, CT45A9, CT55, CTAG1A, CTAG1B, CTAG2, CTAGE15, CTAGE4, CTAGE6, CTAGE8, CTAGE9, CWH43, CXorf49, CXorf49B, CYLC1, CYP21A2, CYP4Z1, CYP7B1, CYRIA, DAAM1, DACH2, DCAF4L2, DCDC1, DCP1A, DCUN1D4, DDX60L, DEFA1B, DEFB103A, DEFB103B, DEFB104A, DEFB104B, DEFB105A, DEFB106B, DEFB107A, DEFB107B, DEFB109B, DEFB4A, DEFB4B, DENND1B, DEPDC1, DEUP1, DGKD, DHRSX, DLG2, DMP1, DMRT2, DMRTB1, DMRTC1, DMRTC1B, DPF2, DPP6, DPP9, DTX2, DUOX2, DYNC1I1, EAPP, EFNA5, EI24, EIF3C, EIF3CL, ELAVL1, EMB, ENOX2, EPB41L3, EPHA3, EPN2, ETDA, EXOC3L4, FAHD2A, FAHD2B, FAM120C, FAM153A, FAM156B, FAM170A, FAM174A, FAM20C, FAM236B, FAM236D, FAM241A, FAM25C, FAM25G, FAM86B1, FAM86B2, FAM90A10, FAM90A7, FCGR1A, FCGR2A, FCGR2B, FCGR2C, FCGR3A, FEZ2, FGF9, FIGN, FOXD4L3, FOXD4L4, FOXD4L5, FOXD4L6, FOXK1, FRG2, FRG2B, FRG2C, FRMPD2, FSTL4, GABRR1, GAGE1, GAGE12C, GAGE12D, GAGE12F, GAGE12H, GAGE12I, GAGE13, GAGE2B, GAGE2D, GAGE8, GALNT13, GBP1, GET4, GLDN, GLI3, GNPDA1, GOLGA6A, GOLGA6C, GOLGA6D, GOLGA6L1, GOLGA6L10, GOLGA6L22, GOLGA6L4, GOLGA6L6, GOLGA6L9, GOLGA8A, GOLGA8B, GOLGA8F, GOLGA8G, GOLGA8H, GOLGA8J, GOLGA8K, GOLGA8N, GOLGA8O, GOLGA8Q, GOLGA8R, GOLGA8S, GOLGA8T, GOLM2, GPAM, GPAT2, GPER1, GPHN, GPHRA, GPHRB, GPR151, GPR52, GRAP, GRAPL, GRIN1, GRK7, GTF2H2, GTF2H2C, GTF2IRD2, GTF2IRD2B, GTPBP6, H2AB2, H3-7, H3C14, H3Y1, H4C14, H4C15, HACE1, HAND1, HCN1, HDAC9, HERC2, HGH1, HMGN5, HOMER2, HOXB6, HS3ST5, HSFX1, HSFX2, HSFX4, HSPA4, HTR1B, ICA1, IDS, IKBKG, IL3RA, IL9R, IMPG2, INSL4, INSR, INTU, IPPK, IQSEC3, ITGA6, IVNS1ABP, IZUMO3, JDP2, KCNC2, KCNH8, KCNIP4, KCNJ2, KCNV1, KCTD16, KIAA1614, KICS2, KLHL4, KLHL42, LAMA2, LCP1, LEPR, LGALS9B, LGALS9C, LHX6, LIMS1, LIMS3, LIMS4, LMNB1, LMNTD1, LMO3, LPA, LPAR6, LRATD1, LRFN4, LRP5, LRRC37A, LRRC37A2, LRRC37A3, LRRC3B, LRTM1, LUZP2, MAB21L1, MAGEA1, MAGEA11, MAGEA2, MAGEA2B, MAGEA3, MAGEA6, MAGEA9, MAGED4, MAGED4B, MAGEH1, MAGI3, MANEA, MANF, MAPK9, MARCHF1, MBD3L4, MBD3L5, MDFIC, ME1, MECOM, MEI4, MGAT5, MICALL2, MIS18BP1, MMD, MMEL1, MMP16, MMP20, MRGPRE, MROH1, MRPL3, MSX2, MTLN, MTUS2, MUSK, MVK, MYH15, MYO1G, NACC2, NAIP, NBPF10, NBPF11, NBPF12, NBPF14, NBPF15, NBPF19, NBPF20, NBPF4, NBPF6, NBPF8, NBPF9, NCF1, NCKAP5, NEB, NEBL, NEDD1, NET1, NHERF2, NHS, NMUR2, NOBOX, NOMO2, NOTCH2, NPC1L1, NPIPA1, NPIPA2, NPIPA3, NPIPA5, NPIPA7, NPIPA8, NPIPB11, NPIPB12, NPIPB13, NPIPB15, NPIPB3, NPIPB4, NPIPB5, NPIPB6, NPIPB8, NPIPB9, NRG1, NRG3, NRP1, NRXN3, NSF, NUDT12, NUTM2A, NUTM2B, NUTM2D, NUTM2E, NXF2, NXF2B, OPN1MW, OPN1MW2, OPN1MW3, OR10AC1, OR11H12, OR11H2, OR13G1, OR1D4, OR1D5, OR2A1, OR2A42, OR2A7, OR2M2, OR2T1, OR2T29, OR2T5, OR2T6, OR2T7, OR2Z1, OR4C12, OR4C46, OR4F16, OR4F17, OR4F21, OR4F29, OR4F3, OR4F5, OR9K2, ORC4, OSBPL3, OTOA, P2RY8, PACRG, PAPPA2, PARD3B, PCCB, PCDH11Y, PCDH8, PDCD2, PDGFC, PDPK1, PELO, PGA3, PGA4, PGA5, PGM5, PHLPP1, PIK3R2, PIP5K1B, PKHD1, PLA2G10, PLCXD1, PLEKHG7, PLGLB1, PLGLB2, PLK2, PLPP4, PLPPR1, PMAIP1, PNMA6A, PNMA6F, POLR2J, POLR2J2, POLR2J3, POTEA, POTEB2, POTEB3, POTEC, POTEE, POTEF, POTEG, POTEI, POTEJ, POTEM, POU3F4, POU4F2, PPARGC1A, PPIAL4A, PPIAL4C, PPIAL4D, PPIAL4E, PPIAL4F, PPIAL4G, PPIP5K1, PPP1R2, PPP1R2B, PPP1R3A, PPP2R3B, PPP6R3, PRAMEF10, PRAMEF13, PRAMEF14, PRAMEF15, PRAMEF18, PRAMEF19, PRAMEF20, PRAMEF22, PRAMEF26, PRAMEF27, PRAMEF33, PRAMEF4, PRAMEF5, PRAMEF6, PRAMEF7, PRAMEF8, PRAMEF9, PRB3, PRKACB, PRR20A, PRR20B, PRR20D, PRR23D1, PRR23D2, PRR32, PSMA1, PTCHD4, PTPDC1, PTPN20, PTPRC, PWWP3B, RABGAP1L, RALYL, RAP2A, RASA4, RASA4B, RASEF, RBFOX3, RCC1L, RDX, RFPL4B, RGMA, RGPD1, RGPD2, RGPD4, RGPD5, RGPD6, RGS3, RGS7BP, RHOXF2, RHOXF2B, RIMS2, RMP64, RNASE4, RNF103, RNF103-CHMP3, ROCK1, RPH3A, RPS15A, RPS29, RSPH10B, RSPH10B2, RSRP1, RUBCNL, RUMY1, RUMY2, RUMY4, RUNX1T1, SAMD5, SARDH, SCGB1C2, SCN8A, SCRN3, SDC1, SDK1, SEM1, SERF1A, SERF1B, SERPINB2, SERPINF2, SESN3, SHC2, SHISAL2B, SHOX, SHPK, SIX5, SKA1, SLC16A7, SLC25A6, SLC26A7, SLC35D1, SLC36A4, SLC39A10, SLC39A8, SLC44A5, SLC5A8, SLC71A2, SLC9A2, SLCO1A2, SLCO1B3, SLCO4C1, SMARCD3, SMN1, SMN2, SNAPC4, SNCAIP, SNTG1, SORCS1, SOX8, SPACA5B, SPAG11A, SPAG11B, SPANXA1, SPANXB1, SPATA31A1, SPATA31A3, SPATA31A5, SPATA31A7, SPATA31D3, SPATA31D4, SPDYE10, SPDYE11, SPDYE16, SPDYE17, SPDYE2, SPDYE2B, SPDYE6, SPDYE8, SPIN4, SPMIP2, SPOCK3, SPRY3, SPTBN1, SRGAP2, SRY, SSX2, SSX2B, SSX4, ST8SIA4, STAC, STIM2, STOML3, STRC, STT3B, SULT1A4, TBC1D32, TBC1D3C, TBC1D3E, TBC1D3F, TBC1D3G, TBC1D3H, TBX22, TCAF1, TCAF2, TCF24, TCP11, TCP11X2, TENT4A, TEX28, THAP4, THOC3, THSD7A, TIMM23, TLE6, TMC5, TMEM108, TMEM120A, TMEM135, TMEM242, TMEM260, TMEM50A, TMSB15B, TOLLIP, TP53TG3B, TP53TG3D, TP53TG3F, TPRKB, TRIM43, TRIM43B, TRIM49, TRIM49B, TRIM49C, TRIM49D1, TRIM49D2, TRIM64, TRIM64B, TRIM64C, TRIM73, TRIM74, TRIP13, TRPA1, TRPC6, TSN, TUBB8, TXNDC8, UBALD1, UBQLN2, UBTFL1, UPK3BL1, UQCRC2, USP17L12, USP17L2, USP17L20, USP17L21, USP17L22, USP17L25, USP17L26, USP17L27, USP17L29, USP17L30, USP17L4, USP17L5, USP43, USP46, USP51, VAMP7, VCX3A, VGLL2, VMA21, VWC2, WASHC1, WASHC2A, WSB2, XAGE1A, XAGE1B, XG, XIRP2, XPNPEP1, YPEL5, ZBED1, ZBTB14, ZBTB7A, ZCCHC8, ZFAND4, ZFP37, ZFYVE28, ZNF195, ZNF267, ZNF322, ZNF469, ZNF518B, ZNF595, ZNF648, ZNF658, ZNF678, ZNF705B, ZNF705G, ZNF716, ZNG1E, ZNG1F, ZNHIT6, ZXDA

Column: Table_2.XLSX-hyper_genome_DMRs-Gene_Name
Genes (713): ACAP2, ACSM2A, ACSM2B, ACTR3C, ACVR1C, ADAM20, ADAM29, ADCY8, ADGRV1, ADRA2A, AFF3, AGAP4, AGAP5, AGAP9, AGBL4, AKAP13, AKAP17A, ALG10, ALG10B, AMY1B, AMY1C, AMY2A, ANKRD20A1, ANKRD30A, ANKRD30BL, ANXA8, ANXA8L1, APBA1, AQP12B, AQP9, ARHGAP12, ARHGAP24, ARHGAP42, ARHGEF35, ARHGEF5, ARL17A, ARL17B, ARMH4, ASAH2B, ASB5, ASMT, ASMTL, ATP5MC3, ATXN2L, AUTS2, AVPR1B, BCKDHB, BEND5, BRF1, BTNL8, C11orf65, C11orf87, C2orf78, C4A, C4B, C5orf58, CABS1, CAMK4, CAPN8, CAPNS2, CATSPER2, CCDC144A, CCL3L3, CCL4L2, CCSER1, CCZ1B, CD96, CD99, CDH2, CDH8, CDK5R1, CDRT15L2, CENPVL1, CENPVL2, CES1, CFAP418, CFC1, CFC1B, CHRFAM7A, CHRM2, CHRM3, CHRNA7, CLASP2, CLCN5, CLEC18A, CLEC18B, CLN3, CLTC, CLVS2, CMYA5, CNTNAP3, CNTNAP5, COP1, CPNE4, CPZ, CRLF2, CSAG3, CSF2RA, CSMD3, CSNK1G1, CSRNP3, CT45A10, CT45A6, CT45A7, CT45A9, CT55, CTAG1A, CTAG1B, CTAG2, CTAGE15, CTAGE4, CTAGE6, CTAGE8, CTAGE9, CWH43, CXorf49, CXorf49B, CYLC1, CYP21A2, CYP4Z1, CYP7B1, CYRIA, DAAM1, DACH2, DCAF4L2, DCDC1, DCP1A, DCUN1D4, DDX60L, DEFA1B, DEFB103A, DEFB103B, DEFB104A, DEFB104B, DEFB105A, DEFB106B, DEFB107A, DEFB107B, DEFB109B, DEFB4A, DEFB4B, DENND1B, DEPDC1, DEUP1, DHRSX, DLG2, DMP1, DMRT2, DMRTC1, DMRTC1B, DPP6, DTX2, DUOX2, DYNC1I1, EAPP, EFNA5, EI24, EIF3C, EIF3CL, EMB, ENOX2, EPB41L3, EPHA3, EPN2, ETDA, FAHD2A, FAHD2B, FAM120C, FAM153A, FAM156B, FAM170A, FAM174A, FAM236B, FAM236D, FAM241A, FAM25C, FAM25G, FAM86B1, FAM86B2, FAM90A10, FAM90A7, FCGR1A, FCGR2A, FCGR2B, FCGR2C, FCGR3A, FGF9, FIGN, FOXD4L3, FOXD4L4, FOXD4L5, FOXD4L6, FOXK1, FRG2, FRG2B, FRG2C, FRMPD2, FSTL4, GABRR1, GAGE1, GAGE12C, GAGE12D, GAGE12F, GAGE12H, GAGE12I, GAGE13, GAGE2B, GAGE2D, GAGE8, GALNT13, GBP1, GLDN, GLI3, GNPDA1, GOLGA6A, GOLGA6C, GOLGA6D, GOLGA6L1, GOLGA6L10, GOLGA6L22, GOLGA6L4, GOLGA6L6, GOLGA6L9, GOLGA8A, GOLGA8B, GOLGA8F, GOLGA8G, GOLGA8H, GOLGA8J, GOLGA8K, GOLGA8N, GOLGA8O, GOLGA8Q, GOLGA8R, GOLGA8S, GOLGA8T, GOLM2, GPAM, GPAT2, GPHN, GPHRA, GPHRB, GPR151, GPR52, GRAP, GRAPL, GRK7, GTF2H2, GTF2H2C, GTF2IRD2, GTF2IRD2B, GTPBP6, H2AB2, H3-7, H3C14, H3Y1, H4C14, H4C15, HACE1, HAND1, HCN1, HDAC9, HERC2, HGH1, HMGN5, HOMER2, HS3ST5, HSFX1, HSFX2, HSFX4, HSPA4, HTR1B, ICA1, IDS, IKBKG, IL3RA, IL9R, IMPG2, INSL4, INSR, INTU, IQSEC3, ITGA6, IVNS1ABP, IZUMO3, KCNC2, KCNH8, KCNIP4, KCNJ2, KCNV1, KCTD16, KIAA1614, KICS2, KLHL4, KLHL42, LAMA2, LCP1, LEPR, LGALS9B, LGALS9C, LIMS1, LIMS3, LIMS4, LMNB1, LMNTD1, LMO3, LPA, LPAR6, LRATD1, LRRC37A, LRRC37A2, LRRC37A3, LRRC3B, LRTM1, LUZP2, MAB21L1, MAGEA1, MAGEA11, MAGEA2, MAGEA2B, MAGEA3, MAGEA6, MAGEA9, MAGED4, MAGED4B, MAGEH1, MAGI3, MANEA, MANF, MARCHF1, MBD3L4, MBD3L5, MDFIC, ME1, MECOM, MEI4, MGAT5, MIS18BP1, MMD, MMEL1, MMP16, MMP20, MRGPRE, MROH1, MRPL3, MTLN, MTUS2, MUSK, MYH15, NACC2, NAIP, NBPF10, NBPF11, NBPF12, NBPF14, NBPF15, NBPF19, NBPF20, NBPF4, NBPF6, NBPF8, NBPF9, NCF1, NCKAP5, NEB, NEBL, NEDD1, NHS, NMUR2, NOBOX, NOMO2, NOTCH2, NPIPA1, NPIPA2, NPIPA3, NPIPA5, NPIPA7, NPIPA8, NPIPB11, NPIPB12, NPIPB13, NPIPB15, NPIPB3, NPIPB4, NPIPB5, NPIPB6, NPIPB8, NPIPB9, NRG1, NRG3, NRP1, NRXN3, NSF, NUDT12, NUTM2A, NUTM2B, NUTM2D, NUTM2E, NXF2, NXF2B, OPN1MW, OPN1MW2, OPN1MW3, OR10AC1, OR11H12, OR11H2, OR13G1, OR1D4, OR1D5, OR2A1, OR2A42, OR2A7, OR2M2, OR2T1, OR2T29, OR2T5, OR2T6, OR2T7, OR2Z1, OR4C12, OR4C46, OR4F16, OR4F17, OR4F21, OR4F29, OR4F3, OR4F5, OR9K2, ORC4, OSBPL3, OTOA, P2RY8, PACRG, PAPPA2, PARD3B, PCCB, PCDH11Y, PCDH8, PDCD2, PDPK1, PELO, PGA3, PGA4, PGA5, PGM5, PHLPP1, PIP5K1B, PKHD1, PLA2G10, PLCXD1, PLEKHG7, PLGLB1, PLGLB2, PLK2, PLPP4, PLPPR1, PMAIP1, PNMA6A, PNMA6F, POLR2J, POLR2J2, POLR2J3, POTEA, POTEB2, POTEB3, POTEC, POTEE, POTEF, POTEG, POTEI, POTEJ, POTEM, POU3F4, POU4F2, PPARGC1A, PPIAL4A, PPIAL4C, PPIAL4D, PPIAL4E, PPIAL4F, PPIAL4G, PPIP5K1, PPP1R2, PPP1R2B, PPP1R3A, PPP2R3B, PRAMEF10, PRAMEF13, PRAMEF14, PRAMEF15, PRAMEF18, PRAMEF19, PRAMEF20, PRAMEF22, PRAMEF26, PRAMEF27, PRAMEF33, PRAMEF4, PRAMEF5, PRAMEF6, PRAMEF7, PRAMEF8, PRAMEF9, PRB3, PRKACB, PRR20A, PRR20B, PRR20D, PRR23D1, PRR23D2, PRR32, PSMA1, PTCHD4, PTPDC1, PTPN20, PTPRC, PWWP3B, RABGAP1L, RALYL, RAP2A, RASA4, RASA4B, RASEF, RBFOX3, RCC1L, RFPL4B, RGPD1, RGPD2, RGPD4, RGPD5, RGPD6, RGS3, RGS7BP, RHOXF2, RHOXF2B, RIMS2, RMP64, RNASE4, RNF103, RNF103-CHMP3, ROCK1, RPH3A, RPS15A, RPS29, RSPH10B, RSPH10B2, RSRP1, RUBCNL, RUMY1, RUMY2, RUMY4, RUNX1T1, SAMD5, SCGB1C2, SCN8A, SCRN3, SDK1, SEM1, SERF1A, SERF1B, SERPINB2, SESN3, SHISAL2B, SHOX, SKA1, SLC16A7, SLC25A6, SLC26A7, SLC35D1, SLC36A4, SLC39A10, SLC39A8, SLC44A5, SLC5A8, SLC71A2, SLC9A2, SLCO1A2, SLCO4C1, SMN1, SMN2, SNCAIP, SNTG1, SORCS1, SPACA5B, SPAG11A, SPAG11B, SPANXA1, SPANXB1, SPATA31A1, SPATA31A3, SPATA31A5, SPATA31A7, SPATA31D3, SPATA31D4, SPDYE10, SPDYE11, SPDYE16, SPDYE17, SPDYE2, SPDYE2B, SPDYE6, SPDYE8, SPIN4, SPMIP2, SPOCK3, SPRY3, SRGAP2, SRY, SSX2, SSX2B, SSX4, ST8SIA4, STAC, STIM2, STOML3, STRC, STT3B, SULT1A4, TBC1D32, TBC1D3C, TBC1D3E, TBC1D3F, TBC1D3G, TBC1D3H, TBX22, TCAF1, TCAF2, TCF24, TCP11, TCP11X2, TEX28, THOC3, THSD7A, TIMM23, TMEM108, TMEM135, TMEM242, TMEM260, TMEM50A, TMSB15B, TP53TG3B, TP53TG3D, TP53TG3F, TPRKB, TRIM43, TRIM43B, TRIM49, TRIM49B, TRIM49C, TRIM49D1, TRIM49D2, TRIM64, TRIM64B, TRIM64C, TRIM73, TRIM74, TRIP13, TRPA1, TRPC6, TSN, TUBB8, TXNDC8, UBQLN2, UBTFL1, UPK3BL1, UQCRC2, USP17L12, USP17L2, USP17L20, USP17L21, USP17L22, USP17L25, USP17L26, USP17L27, USP17L29, USP17L30, USP17L4, USP17L5, USP43, USP46, USP51, VAMP7, VCX3A, VGLL2, VMA21, VWC2, WASHC1, WASHC2A, XAGE1A, XAGE1B, XG, XIRP2, XPNPEP1, YPEL5, ZBED1, ZBTB14, ZFAND4, ZFP37, ZNF195, ZNF267, ZNF322, ZNF518B, ZNF595, ZNF648, ZNF658, ZNF678, ZNF705B, ZNF705G, ZNF716, ZNG1E, ZNG1F, ZNHIT6, ZXDA

Column: Table_2.XLSX-hypo_genome_DMRs-Gene_Name
Genes (62): ABCG8, AP3B2, ATP2A3, C3, CHD5, CPSF4L, CRIP2, DGKD, DMRTB1, DPF2, DPP9, ELAVL1, EXOC3L4, FAM20C, FEZ2, FOXK1, GET4, GPER1, GRIN1, HOXB6, IPPK, JDP2, LHX6, LRFN4, LRP5, MAPK9, MICALL2, MSX2, MVK, MYO1G, NET1, NHERF2, NPC1L1, PDGFC, PIK3R2, PPP6R3, RBFOX3, RDX, RGMA, SARDH, SDC1, SERPINF2, SHC2, SHPK, SIX5, SLCO1B3, SMARCD3, SNAPC4, SOX8, SPTBN1, TENT4A, THAP4, TLE6, TMC5, TMEM120A, TOLLIP, UBALD1, WSB2, ZBTB7A, ZCCHC8, ZFYVE28, ZNF469

Column: fgene-11-596078.nxml--Ref_Gene; Table_6.XLSX-Sheet1-Supplementary_Table_S6_Multivariate_Cox_regression_analysis_shows_the_prognosis_value_of_the_7_markers
Caption: appear over 450 times out of a total of 500 repetitions in the model (**Table 3**)  Characteristics of the eight methylation markers and their coefficients in PAAD diagnosis predictionTRIM73FAM150AEPB41L3SIX3MIR663MAPTLOC100128977LOC100130148
Genes (5): ALKAL1, EPB41L3, MAPT, SIX3, TRIM73
